Paper: PMC9553433
Gene lists read by software from the paper's tables and supplementary files (Rummagene). Names were converted to human gene symbols, whatever the organism studied; row order is not kept.

Column: ott-15-1123.nxml--Gene_Symbol
Caption: at diagnosis compared to 3, 6 and 12 months of treatment, is presented in **Table 12**  The List of Most Dysregulated miRNAs with Their Target Genes, Which are Involved in Immune Response at Diagnosis Compared to 3, 6 and 12 Month of TreatmentCD28PYHIN1BACH2CYP46A1DUSP1POU2F2
Genes (8): CXCL8, FOSB, H3C13, JUN, SLC28A3, PMAIP1, EGR1, IL23A

Column: ott-15-1123.nxml--Target_Gene
Genes (6): CD28, CYP46A1, DUSP1, PYHIN1, BACH2, POU2F2
